Paper: PMC8960381
Source: Rummagene, which extracts columns of genes from supplementary tables. Genes are given as human symbols even where the study used another organism, and not in the table's order.

Column: fgene-13-842351.nxml--Terms
Caption: tumor purity, which influences the immune infiltration analysis. As shown in Figure 9 and **Table 4**  Correlation between ASF1B expression and immune marker sets of immune cells in HCC based data from TIMER databaseRT cell exhaustionCD274 (PD-L1)CTLA-4LAG3HAVCR2 (TIM3)TIGITB7-H3B7-H4BTLA (CD272)HVEMCD96CD273 (PD-L2)GZMBT cell (general)CD3ECD2CD28CTL (Cytotoxic T Lymphocytes )CD8BCD45HLA-DPB1HLA-DQB1HLA-DRAHLA-DPA1B cellCD79ACD79BCD22CIITAM1 MacrophageIRF5IL6CD80CD64 (FCGR1A)PTGS2M2 MacrophageCD206(MRC1)VSIG4MS4A4A
Genes (27): IL6, HLA-DPB1, HLA-DRA, VSIG4, LAG3, CD2, PTPRC, TNFRSF14, CD276, CD28, CD79A, CD80, CD79B, HLA-DPA1, TIGIT, CD3E, MS4A4A, CIITA, GZMB, CTLA4, HLA-DQB1, CD22, IRF5, CD96, CD8B, VTCN1, PTGS2
